Source: Rummagene, which extracts columns of genes from supplementary tables. Genes are given as human symbols even where the study used another organism, and not in the table's order.

Genes (22): AMY2A, CCL3L3, CLYBL, CRYZL1, F3, H3C12, HSD3B2, IFI44, IL13RA2, KRTAP13-4, KRTAP3-1, MS4A4E, MYH2, OR52I1, OR52M1, OR5T2, PCDH11X, SERPINB2, SNRPN, TAS2R20, TRIM43B, YME1L1
Column: bt-25-177.nxml--Gene_symbol_representative
Caption: data, 33 genes were increased when annexin A5 was knocked down in PC-3 cells (**Table 1**)  Microarray data analysis in annexin A5 knockdown PC-3 cellsHSD3B2PAI-2KRTAP3-1VTRNA1-1LOC646813CCL3L3OR52I1TBC1D4-AS1TAS2R20TRNAI6SNRPNAMY2ACLYBLCRYZL1FAM74A2OR5T2YME1L1SNORD114-4SNORD20RNA5SP38MYH2PRAMEF3KRTAP13-4TRIM43BIL13RA2MS4A4EIFI44RNU7-60PPCDH11XOR52M1F3HIST1H3JRNA5SP409

Paper: PMC5340543
